Paper: PMC12193203
Gene lists read by software from the paper's tables and supplementary files (Rummagene). Names were converted to human gene symbols, whatever the organism studied; row order is not kept.

Column: ijms-26-05893.nxml-Table_1-Gene_Name
Genes (6): COL12A1, FUBP1, HR, PLEC, SLC4A1, TKT
